Gene lists read by software from the paper's tables and supplementary files (Rummagene). Names were converted to human gene symbols, whatever the organism studied; row order is not kept.

Genes (7): CD274, CTLA4, FAS, FASLG, MT-CO2, NT5E, TNFSF10
Column: v1.xml-Table_1-Protein

Paper: PMC5559308
